Gene lists read by software from the paper's tables and supplementary files (Rummagene). Names were converted to human gene symbols, whatever the organism studied; row order is not kept.

Genes (9): IL18BP, PDGFA, CD163, CXCL16, ALCAM, TNFSF13B, CHI3L1, IL2RA, CHIT1
Column: 00672-2024.nxml-TABLE_2-Patients_receiving_treatment_with_prednisone

Genes (11): IL6R, TIMP4, PGLYRP1, PRTN3, MMP2, LDLR, TFPI, CPA1, CNTN1, TREML2, PLAUR
Column: 00672-2024.nxml-TABLE_2-Unnamed_4

Paper: PMC11874217
